Paper: PMC8870970
Source: Rummagene, which extracts columns of genes from supplementary tables. Genes are given as human symbols even where the study used another organism, and not in the table's order.

Column: entropy-24-00243.nxml--ID
Caption: reputation-based trust approaches targeting the sector of Web services, based on the reference [33]. **Table 6**  Criteria for the trust approaches in the sector of Web servicesC1C2C3C4C5C6C7C8C9
Genes (7): C2, C7, C6, C3, C5, C4A, C9
